Source: Rummagene, which extracts columns of genes from supplementary tables. Genes are given as human symbols even where the study used another organism, and not in the table's order.

Genes (14): ACKR2, C12orf57, C2, C3, C4A, C5, C6, C7, C9, DIO2, DIO3, MAB21L3, NPS, UBA7
Column: mmc4.xls-Supplementary_table5_R1-Unnamed_4; mmc4.xls-Supplementary_table5_R1-Unnamed_5
Caption: number of assemblies in each class is 3,626, 1,541, 5,759, 8,094, and 1,060, respectively (**Table S5**)  Table S5. Error probabilities of QSbio, related to Figure 4

Genes (11): ACKR2, C2, C3, C4A, C5, C6, C7, DIO2, DIO3, NPS, UBA7
Column: mmc4.xls-Supplementary_table5_R1-Unnamed_6
Caption: number of assemblies in each class is 3,626, 1,541, 5,759, 8,094, and 1,060, respectively (**Table S5**)  Table S5. Error probabilities of QSbio, related to Figure 4

Genes (9): ACKR2, C2, C3, C4A, C6, DIO2, DIO3, NPS, UBA7
Column: mmc2.xlsx-Sheet1-Unnamed_3; mmc3.xls-QSBIO_ROC_PIQSI_DIMOLI_h90_SSH2-Unnamed_4; mmc3.xls-QSBIO_ROC_PIQSI_DIMOLI_h90_SSH2-Unnamed_6
Caption: performance of QSalignHET, we curated a benchmark dataset encompassing 577 non-redundant (2,337 total) structures (**Table S1**)  Table S1. Manually curated benchmark dataset (PiQSiHET) used for benchmarking QSalignHET predictions, related to Figure 3PDB coordinate files of the manually curated benchmark dataset are also available on Figshare at https://doi.org/10.6084/m9.figshare.13801304

Genes (9): ACKR2, C2, C3, C4A, C9, DIO2, DIO3, NPS, UBA7
Column: mmc3.xls-QSBIO_ROC_PIQSI_DIMOLI_h90_SSH2-Unnamed_5
Caption: rate; AUC, area under the curve. We provide detailed information on the benchmark in **Table S3**  Table S3. Benchmark of individual methods—PISA, EPPIC, QSalignHET—and of QSbio on PiQSiHET, related to Figure 4

Paper: PMC8575123
